Paper: PMC7350165
Source: Rummagene, which extracts columns of genes from supplementary tables. Genes are given as human symbols even where the study used another organism, and not in the table's order.

Column: 1615826.f1.txt--GeneName
Caption: GSE95368 datasets were downloaded from GEO (http://www.ncbi.nlm.nih.gov/geo/)  Click here for additional data file
Genes (1224): BDNF PKM RPSA CDC42BPB C6 KPNB1 PARK7 MATK IL1RN NANOG AREG CDON LGALS4 PPY TPM1 PES1 CD63 TNFRSF12A WFIKKN2 BIRC7 EGFR VTA1 FCGR2B RAN PROS1 EFNB2 RAC1 ERP29 CA2 SLPI GSN PDE9A EFNB3 FABP3 TPO IGFBP5 GZMB NTF4 TNFRSF10D IL36R LGALS3BP FGF18 C3 MICA GRN IL6 ARTN CDH12 ICAM3 ERBB3 GPC2 COTL1 ADAM12 MMP9 PSME1 ESAM IRF1 SEMA3A CST1 RB1 FGFR1 CD5L XPNPEP1 HNRNPK PTHLH ESM1 PGD LIFR PFDN5 UBE2I IL12RB1 THBS2 LY86 SIGLEC14 IL1A CFHR5 IFNA7 KIT FAS ULBP3 ANGPT2 S100A12 IDUA CHEK2 CFP UBE2L3 HIF1A NOTCH2 EFNB1 TGFBI PDGFA RAD51 YWHAE ENPP7 LCMT1 ADM CCL21 HSD17B10 DNAJB1 TNFSF4 CEBPB ECM1 IL17F H2AC25 FGF7 IL17D IL17RC MAP2K1 AHSG AIF1 HS6ST1 C1QBP MBD4 ATP5F1B SIGLEC1 OCIAD1 F11 IL13 EPHB2 MDM2 CD200 CTSH IGFBP2 HMGB1 PTPN1 DCTN2 EIF4G2 SELP GAS1 FCN3 ENO2 GPC5 EIF4EBP2 PDCD1LG2 CTSF PEBP1 PRKCI FLT3 SRC EREG EDA2R SLITRK5 RPS6KA3 CXCL6 FCAR UBE2G2 DCN CCL27 PCSK9 PRLR ICAM2 TFF3 VTN NOTCH1 SERPINF1 SFN RSPO3 MPL KLK5 CTSE IFNL2 LAYN ACVR1B HK1 FCGR2A SERPINE1 EPS15L1 S100A9 H3C1 IL22RA1 TGFBR3 CPB2 STK16 SLITRK1 LEP MMP16 EFNA3 FSTL1 TAGLN2 CCL24 TSLP A2M IL19 PLXNC1 CHI3L1 PLA2G2A HCK FAP TNFRSF6B MAPK13 CD40LG CXCL11 TNFRSF10A KLK7 ROR1 INSR ETHE1 PGK1 COLEC11 HTRA2 NOTCH3 PDK1 METAP1 NAMPT CXCL16 FGF5 PRSS1 H1-2 DKKL1 CD209 IL17RB EIF5 TNFRSF25 KRT18 CNTN1 ARSB NRG4 ENO1 PYY FCER2 TP53 POMC PRTN3 CHST2 C7 CD48 SERPINA1 CD300C KLKB1 DSC3 ALPL HMGCR MMP17 HAPLN1 PDGFB IL15RA PDXK KIR2DL4 DHH LRRK2 GRAP2 CTSA BMX ADAMTS5 TNNI2 OSM NTRK2 TNFRSF13B ISLR2 SERPINE2 IL18BP KNG1 TNC CCL4L1 CD38 ARID3A IFNA10 NR3C1 CD244 PEX5 LTBP4 MST1 CCN4 SORCS2 ANXA1 ARPP19 TACSTD2 MB CD59 LY9 NTF3 CCL16 NTRK1 PDGFRA KIRREL3 SUMO3 CASP2 FAM3B MAP2K2 CDNF CTF1 IFNB1 PDXP CLEC1B DLL4 CLEC4M PTEN MAPKAPK2 LCN2 ANG PRL FETUB ARSA APOL1 FCN1 MRC2 BST1 ULBP2 TNFSF11 MFGE8 PRDX5 SGTA SERPINF2 ACP1 HINT1 BCL2L2 IL1R2 MATN2 DKK4 SLC25A18 EIF4A3 SCARF2 IL9 ANXA5 CD83 AMN CCL22 IL36A CNTN5 NEGR1 CNTFR TIE1 EHMT2 MMP8 INS LPO CLU SERPINC1 TIMP3 BMP6 TPT1 CCL1 KEAP1 SFTPD ALDOA PRKCD ADAMTS4 CAT IGF2R RGMB IL12RB2 CRELD1 NSFL1C BMP1 CD109 CD226 MYC KLK11 RGMA MAPT KLK3 JAK2 RBP4 ICOSLG SPARC RARRES2 IL2 PRKACA JAG2 CDH15 NTRK3 PDE3A TNFRSF19 SLAMF7 EIF4H NGF ANGPT4 LYN CD84 AZU1 DKK3 ASAH2 SNRPF FSTL3 GSTP1 CSF1 SBDS CST4 FGF16 SELL CKB DNAJC19 DYNLRB1 PIK3CG DDR1 APOA1 CMPK1 CD36 PCNA PDGFC LMNB1 HSPB1 CMA1 PLG FGFR4 PRKCA PTK2 MDH1 CXCL10 PLA2G2E IL10RB NME2 STUB1 IL3 EFNA2 IL27RA HSP90AB1 CAST S100A7 HGFAC ABL2 EDAR PON1 MSR1 TIMP1 PLXNB2 CFH CHEK1 CRYZL1 TBK1 EPOR MAPK12 VEGFA TNFRSF8 FGF20 BCAR3 NACA MAP2K4 MUC1 GP1BA CXCL1 FGFR2 SYNCRIP KLRF1 NRCAM HSPA1A C9 TGM3 SPHK2 INHBA CDH3 RPS3A SPTAN1 NPPA PPP3R1 WFIKKN1 FGF19 PLA2G1B SHBG MIF FGF10 SIRT2 SLAMF6 CCN2 IL3RA SEMA3E SSRP1 FGF23 IL20RA TLR2 KLK14 KIR3DS1 CD27 CTSD GFAP TNFAIP6 ADIPOQ IL1RAP ERBB4 CNTN4 SCT BIRC5 IL13RA1 CTLA4 MATN3 KPNA2 AIP THBS1 F7 GFRA1 ENTPD3 TNFRSF21 BGN CST6 BGLAP IFNAR1 FAM107A SERPINA10 ADAMTS15 GDI2 FN1 ATP5PO PECAM1 ELANE SOD2 TNFRSF17 MAPK1 PSMA1 UCHL1 F2 STAB2 SCARB2 IL17B H2AZ1 LGALS2 MST1R COLEC12 ANGPT1 MAPK9 REN BCL2 ACAN KREMEN2 THBS4 HSD17B1 WIF1 ADSL MAPK14 IFNG APP CDH2 AK1 BCAM CLIC1 VAV1 IL24 CCL3L1 PTGS2 SERPINA5 EPHA1 BMPR2 MASP1 C1S IL22 TNF IDE SERPIND1 FLT4 TNNT2 IGFBP1 F10 NAGK DAPK2 CTSS HJV JAML TGFB2 ADCYAP1 TNFRSF14 IMPDH1 MFRP ENG LGALS9 IL11 GFRA3 PGF GPNMB HSPA8 ANXA2 PLCG1 NRXN1 PRDX6 CYCS TK1 FABP1 FGF2 CXCL9 RNASEH1 LTA4H PSME3 PRSS27 YWHAB TPI1 MBL2 NCR2 HAAO TNFRSF9 GDF5 RAC3 CD207 F5 PPBP KLK8 HBEGF CAMK2A FST CD93 PPIB DCTPP1 FLRT1 ROBO2 DKK1 PDPK1 TNFRSF11A IGF1 ACVRL1 KYNU IFNA2 SERPINA6 SPP1 MET HAVCR2 TNFSF14 CA9 CA6 AGT ANGPTL4 CAMK2D FCGR1A NTN1 FGFR3 FLRT3 TNFSF13B PSPN ECE1 HAT1 MMP2 UNC5C TPSB2 DSCAM EDA PDE11A CADM1 NRXN3 FCRL3 MAPK3 TFF1 CTSG ADGRG5 CSF1R CD22 LAG3 BCL2L1 ANP32B CSNK2A1 CFI TXNDC12 PTPN6 ROBO3 CCL26 APOE PPIE OLR1 FGF17 PTK6 TEK CA3 PSMA2 BMPR1A FOLH1 ERBB2 ABL1 CRIPTO VSIR PRKCQ FGF12 LGALS3 ICAM1 LGALS7 PRSS22 TNFRSF1A GNS STAT1 NRG1 MEPE CCL2 DIABLO CPNE1 FER AMIGO2 LRRTM3 RPS7 CD163 CHKB CDC37 SEMA6B DSG2 GRP CAMK1D GPT APOM IL4 OLFM4 CKAP2 UFC1 MIA IFNGR2 HEMK2 CNDP2 DSG1 MDK CDH1 ERAP1 NXPH1 BMPER SERPINA3 BRF1 CASP3 CHIT1 LGALS8 NCR1 TOP1 UFM1 ESR1 NPPB ANK2 PPID IL2RA OMD BIRC3 NOG TNFSF12 GHR HNRNPAB SEMA6A TPM4 STAT3 CCL18 PDIA3 SIGLEC7 AURKB MAP2K3 STAT6 CCL19 NTN4 DPP7 WNK3 SKP1 IL6R VIP CCL20 TYMS CTSB CPE PDE4D GH1 HDAC8 PIM1 EGF ULBP1 F9 FGF9 HSPD1 RET AFP CYP3A4 LBP TNNI3 TIMP2 TGFB3 HDGFL2 RASA1 TGFB1 HP LRIG3 UBE2N BTC BOC PIGR CCN6 HHLA2 CSF2 CCL28 THPO SIRPA CSK PRSS3 PPIF CTSZ DBNL DYRK3 SHC1 SOST ZNRF3 CAMKK1 EFNA5 ACY1 CASP10 GZMH AGRP GZMA IL20 NME1 C2 IL10 COL23A1 RNF43 PAFAH1B2 DLL1 IL1RAPL2 JAM2 AIMP1 UBC CD55 EPHA3 CLEC7A BMP10 DYNLL1 LDHB TGFBR2 SOD1 SET GRB2 EFEMP1 NR1D1 IL17RA LTA PDE7A IGFBP3 RPS27A CD33 WNT7A CCNB1 CRTAM LIN7B CRP CHST15 SPINT2 MAPK11 TEC ANXA6 KIR3DL2 PAPPA LYZ TNFRSF10B GDF9 VWF CRLF2 KLK12 NBL1 TNFRSF13C PIAS4 FYN CAMK1 LILRB2 PLA2G7 PRKCZ ASGR1 CD200R1 ADAMTS13 IL2RG CRISP3 RBM39 SHH STIP1 CBX5 IL16 SCARF1 TNFSF9 DPT RELT LRP1 FABP5 CXCL5 CSF3R CA7 SMAD2 SNX4 UBB CHST6 APCS B2M CST5 CCL7 SIGLEC9 MMP3 KAT6A SPON1 APOB ARG1 HGF COMMD7 GDF11 CCL23 FLRT2 EIF5A STK17B METAP2 TKT NAAA SCGB2A1 TNFSF18 CSF3 FLT3LG CFD SH2D1A IL5RA FGF6 CHL1 TF LILRB1 AFM NUDCD3 EPHA5 TNFRSF11B MRC1 RTN4R USP25 SMOC1 UNC5D EPO ALB POSTN PLAU IL6ST GPC3 GHRL AKR7A2 BAD CALR MAPK8 ACE2 IMPDH2 NAPA ANGPTL3 CXCL8 AGER CCL14 TNFRSF1B GNLY CA13 FASLG YWHAQ IL17RD YES1 CX3CL1 OPCML XRCC6 LMAN2 PGM1 ICOS PROC DDX19B CLEC11A CCL25 RTN4 PRKCG LTF LTBR CST7 EPHB4 CD47 IL7 IGFBP7 IGF1R SMPDL3A TNFRSF18 TFPI CA10 RETN AKT2 PSMD7 MMP10 PLK1 MPO GP6 LYPD3 PIANP PCSK7 LRP8 ADGRE2 BCAN GDF15 DDR2 CCL5 TPM2 IL18R1 PDE2A FGF4 CD177 CNDP1 SPHK1 CCL15 RSPO4 RPS3 IDS SPARCL1 SERPING1 NRP1 LYVE1 IFNGR1 KLK6 HMOX2 PTN PTPN2 PTH CXCL13 IGFBP6 SEMA5A CD70 APOD CRK SELE CDH6 STC1 HPGD FCGR3B HRG PAK3 PAK5 CKM LEPR HPX MICB DSC2 LCORL TYK2 CHRDL1 GCG TG PRDX1 CDH5 BSG COL8A1 GRK2 GCKR IL22RA2 PDGFRB FTCD SNCA NID1 PSMA6 BTK MMEL1 IL17A CDKN1B POR GPI CCL11 KLK4 TMPRSS15 IFNL1 GAPDH STX1A PA2G4 CAMK2B TFF2 LDLR TNFRSF4 FGF1 ESD IL25 GDF2 TBP HK2 S100A4 IGFBP4 ADAMTS1 L1CAM SMAD3 SPOCK1 OAS1 DUSP3 ALCAM IL7R PLA2G10 MSN CCDC80 FGF8 LUM CFB BPI ACP5 ICAM5 RPS6KA5 EPHB6 MSTN HMGN1 AURKA JAG1 IL36B NCAM1 GREM1 MMP12 PLA2G5 IL34 CD86 FUT5 TPSG1 EPHA10 KLRK1 SAA1 MAPKAPK5 ADAM9 MYBPC1 CNTN2 PGLYRP1 KIF23 EPB41 SPOCK2 EPHA2 C5 MMP14 PRKCB LCK C1R AMH LRRTM1 MMP13 PRSS2 GPC6 RXFP1 F3 ING1 VEGFC VEGFD IL10RA CD274 MMP7 NCK1 SEZ6L2 ZAP70 CTSC TLR4 EFNA4 PLAT PGAM1 CHGA SECTM1 REG4 GDNF IL1R1 SERPINA7 PLAUR TYRO3 P4HB CXCL12 FAM3D REG1A FUT3 PROK1 TNFSF8 LRPAP1 CST2 HAMP CFC1 CADM3 MSLN XCL1 COL18A1 VCAM1 MMP1 FCN2 CCL13 GOT1 PAK6 H2BC21 PDE5A CST3 KDR EEF1B2 CLC FAM107B BID CCL17 IL5 LRP1B YWHAZ SERPINA4 SNAP25 JAM3 NLGN4X CTSV SPINT1 AGR2 SIGLEC6 HIPK3 CCL3 SST IL1B MED1 CSRP3 KRAS CNTF IL37 TNFSF15 NMT1 CD4 PTPN11 IL4R LSAMP RSPO2 HIBADH BCL6 MAPKAPK3 BCL2A1 SOD3 NCR3 PPA1 KLK13 MCL1 GSTA3 CCL8 CA4 GPD1 JUN IL23R BMP7 ISG15 FRZB IL33R DDC FGG CD80 CAPG IL18RAP PDE1A AKR1A1 FGR GFRA2 NID2 ITIH4 ENTPD1 CA1 LGMN HNRNPA2B1 PI3 PPIA PF4 S100A6 IBSP SFRP1 ENTPD5 CFL1
